Paper: PMC12428058
Source: Rummagene, which extracts columns of genes from supplementary tables. Genes are given as human symbols even where the study used another organism, and not in the table's order.

Column: cells-14-01396.nxml-Table_1-Signalling_Pathway
Genes (11): NOTCH1 GATA4 ISL1 NKX2-5 MEF2C WT1 MYRF HAND1 TBX5 MYH6 LRP2
